Gene lists read by software from the paper's tables and supplementary files (Rummagene). Names were converted to human gene symbols, whatever the organism studied; row order is not kept.

Genes (6): C7 C5 C2 C4A C6 C3
Column: marinedrugs-22-00272.nxml-Table_1-No; marinedrugs-22-00272.nxml-Table_2-No; marinedrugs-22-00272.nxml-Table_4-Compound_and_Controls_as_Ligands

Genes (10): SRC BRAF MTOR ALK JAK1 ERBB2 MAPK1 EGFR PIK3CA STAT3
Column: marinedrugs-22-00272.nxml-Table_3-Name

Genes (6): STAT3 EGFR SRC MAPK1 JAK1 PIK3CA
Column: marinedrugs-22-00272.nxml-Table_6-Proteins

Paper: PMC11204876
